Paper: PMC4516574
Source: Rummagene, which extracts columns of genes from supplementary tables. Genes are given as human symbols even where the study used another organism, and not in the table's order.

Column: v1.xml-Table_1-Unnamed_0
Genes (22): BAK1, BAX, BCL2, IFI35, IFIT1, IFIT3, IFNAR1, IFNAR2, IFNB1, IFNGR1, IFNGR2, IRF1, IRF9, JAK2, MX1, OASL, PIAS1, PSMB8, RELA, SOCS1, STAT1, STAT2
